Gene lists read by software from the paper's tables and supplementary files (Rummagene). Names were converted to human gene symbols, whatever the organism studied; row order is not kept.

Genes (15): PSMA4 PSMB1 PSMB6 PSMB7 PSMC5 PSMD12 PSME2 TUBA1B TUBA1C TUBA3D TUBA4A TUBB TUBB3 TUBB4B TUBB6
Column: 1471-2180-10-316.nxml--Symbol
Caption: (fold change -1.20 to -1.45) in Caco-2 cells treated with L. plantarum MB452 (Table **3**)  Caco-2 cell tubulin and proteasome genes that were differentially expressed (modified-P < 0.05) in the microarray analysis after co-culturing with L. plantarum MB452 (OD600 nm 0.9) for 10 hoursTUBA1BTUBA1CTUBA3DTUBA4ATUBBTUBB3TUBB6TUBB2CPSMA4PSMB1PSMB6PSMB7PSMC5PSMD12PSME2

Genes (6): ACTB CGN CLDN3 GJC1 OCLN TJP1
Column: 1471-2180-10-316.nxml--Gene

Paper: PMC3004893
